Gene lists read by software from the paper's tables and supplementary files (Rummagene). Names were converted to human gene symbols, whatever the organism studied; row order is not kept.

Genes (443): ABAT, ABCG1, ABHD2, ACAA2, ACADVL, ACSL5, ADA2, ADPRH, AK1, AK2, AKAP1, AKR1C1, ALG9, ALOX15B, AMIGO2, ANAPC1, ANAPC5, ANKH, ANKHD1, ANKMY2, APOBEC3A, APOL3, APOL6, ARAP2, ARHGAP18, ARHGAP24, ARHGAP9, ARSD, ASAP1, ATP1B1, ATP2B1, ATP2B4, B3GNT5, B4GALT5, BAK1, BATF3, BCAR3, BCCIP, BCKDHA, BCL2, BCL2L11, BIN2, BMP2K, BMPR2, BRCA2, BRPF3, BST1, BTG1, BTN3A3, C11orf21, C1QB, C1QC, C21orf91, CA2, CAMK1, CAPG, CASP7, CAT, CCDC18, CCL2, CCL20, CCL24, CCL7, CCL8, CCM2L, CCNJ, CCR1, CCR3, CCR5, CD163, CD209, CD226, CD36, CD52, CD80, CD82, CD84, CD86, CD9, CD93, CDC37L1, CDC42SE2, CEBPD, CELF2, CEMIP, CEP295, CEP43, CFAP97, CFB, CH25H, CHD2, CHI3L1, CHST11, CKLF, CLEC5A, CLEC7A, COPS7B, CORO1A, CPT1B, CSF1, CSF1R, CSF2, CTSA, CTSK, CXCL6, CYB5A, CYP2S1, CYSLTR1, CYTH4, DAG1, DBNDD2, DCANP1, DCSTAMP, DDHD1, DDR1, DDX5, DEGS1, DENND11, DENND1B, DGAT2, DHCR24, DHCR7, DLL1, DMWD, DNAJB5, DNAJC15, DTX4, DUSP5, DUSP6, ECH1, EDEM1, EEF2K, EGR3, EHF, ELP2, EMP1, EPG5, ERCC1, ETFDH, EVI2A, EXOG, EZH2, FABP3, FABP4, FADS1, FAIM, FAM234B, FAR2, FBP1, FBXO10, FCER2, FCGR1A, FGD4, FGL2, FLI1, FMNL2, FNBP1, FOXN3, FOXP1, FPGT, FPR1, FPR2, FPR3, FRMD4B, GBP1, GCN1, GDF15, GEMIN5, GGA2, GLRX, GLS, GLYR1, GNPNAT1, GOLGA4, GPR162, GPR65, GPX3, GREM1, GSDMD, GSN, GSTP1, GTF2A2, GTF2IRD1, H2BC21, H2BC5, H3C4, HADHB, HAMP, HERC5, HEY1, HHLA2, HK3, HMG20B, HOMER3, HRH1, HS2ST1, HS3ST2, HSDL2, HYCC1, IDS, IFI6, IFIT5, IFNAR2, IFT57, IL15, IL18, IL18BP, IL1R2, IL1RAP, IL2RA, ILRUN, INPP5A, INPP5F, INTS2, IQGAP2, IRF2BPL, IRF5, ITGAE, ITGAM, ITGB2, ITGB3, ITGB8, JAG1, KCNA3, KCNE1, KDM4C, KIFC3, KISS1R, KLF4, LARS1, LAT2, LFNG, LGMN, LILRA1, LILRA2, LILRA3, LILRA5, LILRB2, LINS1, LPAR6, LRIG1, LRRC25, LST1, LTBP2, LY6E, LY75, LY96, MAP2K6, MAP3K4, MAP3K7CL, MAP3K8, MAP4K5, ME1, MEGF9, MFHAS1, MGA, MGLL, MLYCD, MMAA, MMD, MMP7, MRPS24, MRTFB, MYCBP, MYO18A, MYOF, NCK2, NCOA7, NDP, NDRG2, NETO2, NFATC3, NFXL1, NIBAN1, NIT2, NLRC4, NME7, NOTCH3, NPL, NRP2, NSMCE4A, NUDCD1, NUMA1, NUP214, OAS1, OAS2, OAS3, OASL, OLIG1, OPN3, OR1C1, OSBPL1A, OXR1, P2RY11, PAK1, PALM2AKAP2, PAPOLG, PBX4, PCOLCE2, PCSK5, PDCD4, PDK4, PDPN, PEX19, PGM1, PHF20, PHLDA1, PHYH, PIM2, PLA1A, PLAC8, PLCB1, PLIN2, PLPP3, PLXDC2, PLXND1, PNKD, PNPLA1, POLR1B, POLR3E, PPARD, PPID, PRG2, PRICKLE4, PRKAA1, PRKCB, PRKDC, PRMT2, PRMT6, PSTPIP1, PTGS1, RAC2, RASA4, RASAL1, RASAL2, RASGEF1B, RCAN1, RCAN2, RCBTB2, RCN1, RHBDD2, RHOB, RHOF, RIPK2, RNF144B, RPIA, RPLP0, RRN3, RRP15, RSAD2, RUFY3, RUNX3, RXRA, S100A9, S100P, SATB1, SCAP, SCARB1, SCD, SCPEP1, SCRN1, SEMA3C, SEMA6B, SEPHS1, SERTAD2, SH3PXD2B, SH3RF1, SIGLEC10, SIGLEC7, SIPA1L2, SKI, SLAMF8, SLC11A1, SLC16A1, SLC19A2, SLC1A2, SLC23A2, SLC25A20, SLC25A40, SLC2A14, SLC2A3, SLC35E3, SLC37A1, SLC44A1, SLC7A8, SLCO2B1, SMAD1, SNCA, SOCS5, SOWAHC, SPATA13, SPIDR, SPN, SRPK2, SRRM1, ST14, ST8SIA4, STARD4, STX17, SYT11, TAGAP, TBC1D8, TFB2M, TFPI, TGFBI, THBD, TIMP2, TK2, TLR4, TM6SF1, TMEM121B, TMEM97, TNFRSF21, TNFSF10, TNFSF15, TNIK, TRIM14, TRIM2, TRIM44, TRIM68, TSPYL5, TTC39B, TXLNG, UHRF2, UROS, USP25, UST, VASH1, VEGFA, VSIR, WDR91, ZBTB10, ZBTB46, ZCCHC7, ZDHHC3, ZDHHC9, ZFR, ZNF146, ZNF398, ZNF467, ZNF506, ZNF611, ZNF614
Column: mmc2.xls-RSG-regulated_genes_Total-Unnamed_1
Caption: Table S1. Genes Regulated in Human Macrophages by PPARγMicroarray experiment was performed on human nonactivated (C) or alternatively activated (IL-4 100 ng/ml) macrophages ± 1 μM RSG. Genes regulated after 12 hr at least 1.5-fold significantly (p < 0.05 with Benjamini-Hochberg multiple testing correction) are listed from Figures 1E and 1F. Subsets of up- and downregulated genes are listed in separate sheets. Functional annotation of RSG-regulated genes is also shown

Genes (54): AK2, ALG9, ATP2B1, BAK1, BCL2, BMPR2, CD86, CD93, CDC37L1, CDC42SE2, CEP43, CHD2, CSF2, EGR3, EMP1, ERCC1, FLI1, FPGT, GLYR1, HYCC1, IRF5, LARS1, MEGF9, MFHAS1, MGA, MMAA, MRTFB, NETO2, NFXL1, NLRC4, OPN3, OXR1, PAPOLG, PDCD4, POLR3E, PRKAA1, RCAN2, SEMA3C, SEPTIN10, SLC16A1, SOCS5, SRPK2, SRRM1, TLR4, TNFRSF21, TNFSF15, TRIM68, TSPYL5, TXLNG, USP25, ZFR, ZNF146, ZNF506, ZNF614
Column: mmc2.xls-Control_Macrophage-RSG_UP-Common_name

Genes (204): ABAT, ABCG1, ACAA2, ACADVL, ACSL5, ADA2, ADPRH, AK1, AKR1C1, ALOX15B, AMIGO2, ANAPC1, ANAPC5, ANKMY2, APOL3, APOL6, ARAP2, ARHGAP24, ARSD, ATP1B1, ATP2B1, B3GNT5, B4GALT5, BATF3, BCAR3, BCCIP, BCKDHA, BCL2L11, BRPF3, BTG1, BTN3A3, C1QB, C1QC, CASP7, CAT, CCDC18, CCL20, CCNJ, CD36, CD52, CD80, CD82, CD86, CEBPD, CEP295, CFAP97, CFB, CH25H, COPS7B, CPT1B, CTSA, CYB5A, DAG1, DDHD1, DDX5, DEGS1, DENND1B, DGAT2, DHCR24, DHCR7, DTX4, DUSP5, ECH1, EDEM1, EEF2K, EHF, ELP2, ETFDH, EZH2, FABP4, FADS1, FAIM, FAM234B, FAR2, FCER2, FMNL2, FOXP1, GBP1, GCN1, GEMIN5, GGA2, GLS, GNPNAT1, GSDMD, GSTP1, HADHB, HERC5, HEY1, HHLA2, HRH1, HSDL2, IFI6, IFIT5, IFNAR2, IFT57, IL15, IL18, IL2RA, INPP5F, IQGAP2, ITGAE, ITGB3, ITGB8, KCNA3, KCNE1, KDM4C, KLF4, LFNG, LRIG1, LY6E, LY75, MAP3K4, MAP3K7CL, MAP3K8, MAP4K5, MGLL, MLYCD, MMD, MRPS24, MYCBP, MYO18A, NCK2, NIBAN1, NIT2, NME7, NRP2, NSMCE4A, NUDCD1, NUP214, OAS1, OAS2, OAS3, OASL, OR1C1, OSBPL1A, PALM2AKAP2, PBX4, PCOLCE2, PDK4, PEX19, PGM1, PHF20, PHLDA1, PHYH, PIM2, PLA1A, PLAC8, PLIN2, PLPP3, PNPLA1, POLR1B, PPID, PRICKLE4, PRKCB, PRMT6, RCAN1, RCN1, RHOF, RIPK2, RNF144B, RPIA, RPLP0, RRN3, RRP15, RSAD2, RUFY3, S100P, SCAP, SCARB1, SCD, SCRN1, SEPHS1, SEPTIN10, SERTAD2, SH3RF1, SIPA1L2, SLC19A2, SLC1A2, SLC25A20, SLC35E3, SLC37A1, SLC44A1, SOWAHC, SPIDR, SPN, ST14, STARD4, STX17, TBC1D8, TFB2M, THBD, TMEM97, TNIK, TRIM14, TRIM44, TTC39B, UHRF2, UROS, ZBTB10, ZCCHC7, ZDHHC3, ZDHHC9, ZNF398, ZNF611
Column: mmc2.xls-IL-4_Macrophage-RSG_UP-Common_name

Genes (11): ATP1B1, C21orf91, CD36, CD52, DENND11, NCOA7, PHLDA1, PLPP3, PRKDC, TFPI, THBD
Column: mmc2.xls-C_AND_IL-4_Macrophage-RSG_UP-Common_name

Genes (11): AKAP1, ANKHD1, EPG5, FBXO10, GOLGA4, GTF2A2, HMG20B, INTS2, LINS1, RASA4, SIGLEC10
Column: mmc2.xls-Control_Macrophage-RSG_DOWN-Common_name

Genes (171): ABHD2, ANKH, APOBEC3A, ARHGAP18, ARHGAP9, ASAP1, ATP2B4, BIN2, BMP2K, BRCA2, BST1, C11orf21, CA2, CAMK1, CAPG, CCL2, CCL24, CCL7, CCL8, CCM2L, CCR1, CCR3, CCR5, CD163, CD209, CD226, CD84, CD9, CELF2, CEMIP, CHST11, CKLF, CLEC5A, CLEC7A, CORO1A, CSF1, CSF1R, CTSK, CXCL6, CYP2S1, CYSLTR1, CYTH4, DBNDD2, DCANP1, DCSTAMP, DDR1, DLL1, DMWD, DNAJB5, DNAJC15, DUSP6, EVI2A, EXOG, FABP3, FBP1, FCGR1A, FGD4, FGL2, FNBP1, FOXN3, FPR1, FPR2, FPR3, FRMD4B, GDF15, GLRX, GPR162, GPR65, GPX3, GREM1, GSN, GTF2IRD1, H2BC21, H2BC5, H3C4, HAMP, HK3, HOMER3, HS2ST1, HS3ST2, IDS, IL18BP, IL1R2, IL1RAP, ILRUN, INPP5A, IRF2BPL, ITGAM, ITGB2, JAG1, KIFC3, KISS1R, LAT2, LGMN, LILRA1, LILRA2, LILRA3, LILRA5, LILRB2, LPAR6, LRRC25, LST1, LY96, MAP2K6, ME1, MMP7, MYOF, NDP, NDRG2, NFATC3, NOTCH3, NPL, NUMA1, OLIG1, P2RY11, PAK1, PCSK5, PDPN, PLCB1, PLXDC2, PLXND1, PNKD, PPARD, PRG2, PRMT2, PSTPIP1, PTGS1, RAC2, RASAL1, RASAL2, RASGEF1B, RCBTB2, RHBDD2, RHOB, RUNX3, RXRA, S100A9, SATB1, SCPEP1, SEMA6B, SH3PXD2B, SIGLEC7, SKI, SLAMF8, SLC11A1, SLC23A2, SLC25A40, SLC2A14, SLC2A3, SLC7A8, SLCO2B1, SMAD1, SNCA, SPATA13, ST8SIA4, SYT11, TAGAP, TGFBI, TIMP2, TK2, TM6SF1, TMEM121B, TNFSF10, TRIM2, UST, VASH1, VEGFA, VSIR, WDR91, ZBTB46, ZNF467
Column: mmc2.xls-IL-4_Macrophage-RSG_DOWN-Common_name

Paper: PMC3052437
